Gene lists read by software from the paper's tables and supplementary files (Rummagene). Names were converted to human gene symbols, whatever the organism studied; row order is not kept.

Genes (5): CD68, CXCR4, PECAM1, PTCH1, SHH
Column: ijms-20-05779.nxml--Primary_Antibody
Caption: IHC was carried out using the antibodies detailed in **Table 1**  Antibodies used in immunohistochemistrySHHPTCHCD31SDF-1CXCR4CD68CD11bα-SMA

Paper: PMC6888610
